Paper: PMC8514916
Source: Rummagene, which extracts columns of genes from supplementary tables. Genes are given as human symbols even where the study used another organism, and not in the table's order.

Column: JO2021-4228241.nxml--Description
Caption: that DIAPH3 expression is associated with part of the markers of different immune cells (**Table 5**)  Correlation analysis between DIAPH3 expression and related markers of immune cells using data in TIMER databaseCorCD8+ T cellCD8BCD45T cell (general)CD3ECD2B cellCD79 ACD27CD20MonocyteCD115 (CSF1R)TAMCD68IL10M1 macrophageCD80IRF5IL6CD64 (FCGR1A)M2 macrophageCD206VSIG4MS4A4ANeutrophilsCD11b (ITGAM)CD15Natural killer cellKIR2DL3KIR3DL1KIR3DL2CD56CD335 (NKp46)Dendritic cellBDCA-3 (CD141)BDCA-4 (NRP1)CD123CD11c (ITGAX)Th1STAT4STAT1Th2STAT6IL13TfhIL21Th17IL17ATregCD25CCR8STAT5BT cell exhaustionCTLA4LAG3TIM-3 (HAVCR2)
Genes (30): CD3E CD27 PTPRC IL6 IRF5 CD68 MS4A4A IL17A IL13 IL10 VSIG4 CD2 CCR8 IL3RA LAG3 STIM1 STAT1 IL21 STAT5B NCAM1 KIR2DL3 MRC1 KIR3DL2 CD80 KIR3DL1 CD8B CTLA4 FUT4 STAT6 STAT4
